Paper: PMC6344911
Source: Rummagene, which extracts columns of genes from supplementary tables. Genes are given as human symbols even where the study used another organism, and not in the table's order.

Column: SCT3-8-112-s008.xlsx-Sheet1-Unnamed_0
Caption: A‐WT was further evaluated. The binding intensity of each Atoh1‐binding protein (Supporting Information Table **S1**)  Supporting Information Table S1. Proteomics analysis results show the A‐SA/A‐WT binding ratio of each proteins identified in mass spectrometry analysis  Click here for additional data file
Genes (213): SLC25A6 RPS12 KHDRBS1 EEF2 HNRNPD RPS11 RPS27L LIN28A HRNR RPL36 RPL7 SBSN ALDOA KRT5 LRRFIP2 SERPINH1 TCF4 RPS23 TXN VDAC2 SLC25A11 DNAJC2 XRCC6 FLG2 G3BP2 TPM2 RPS3 TPI1 KRT2 NASP RPS3A YWHAZ CAPZA1 JUP BLMH HCFC1 CALM1 MARCKSL1 TGM3 TECR KRT78 KRT18 ATOH1 SFSWAP RPL29 RPL24 RPS16 H4C1 TCF3 ATP5F1A KRT80 KRT6C CSRP2 CGN RPL10A FGFR2 MPRIP PLEKHS1 DNAJA2 KRT16 MYL6B MYL4 RPS6 SERBP1 RPL38 RPS28 EEF1D RAN RPA3 RPL28 TPM1 CALML5 FLG FXR1 LUC7L2 MYO5A RPS9 EMD FAM184B FLII HUWE1 RPL21 CAPRIN1 KRT10 THY1 CSTA MYO18A PGAM5 UTS2 DDX17 GRN HAL HNRNPK KRT6A PAWR ERH RCC2 RPL7A RPL30 TPM4 RPL18A TCP1 SNRPD3 RAB34 SLC25A3 GCN1 TRIM21 BANF1 MYO1B RPS27 HMGA1 KRT8 KCNIP3 KRT9 RPL5 ADPRHL1 HNRNPU IMMT TOP1 RPS24 ALB DBN1 SLC16A1 CAPZB RPL18 MYO6 MYH14 DCD RPS2 SPTBN1 LGALS7 MAP4 RPL35A PCBP1 RPS25 CFL1 DSC1 RPLP1 KRT14 HSPD1 SEC61A1 RPS14 KRT17 RPS8 SPTAN1 PFN1 RPLP2 RPS21 BOD1L1 MYH9 EIF4B RPL17 RPS18 HSPA9 TMOD3 TADA2B ULK2 UBE2O RPS20 RPL35 HSP90AB1 CASP14 CORO1C DSP MYO5C RPL34 RPSA VIM AZGP1 CDSN RPL11 PRDX1 RPL4 PRSS3 NUCLEOLIN RPL12 SRSF7 MYL6 RPL8 FLNA RPL3 ARGLU1 DDX5 MYH10 PRKDC DDX21 SLC25A13 HSPB1 RPL19 H1-5 TPM3 RPL27 KRT77 RPL27A ALPL RPL23 DSG1 KRT1 ECM1 RPL14 SBF1 TCF12 HNRNPM SSBP1 RPL6 RPL13 EEF1G RPL23A YWHAQ KRT3 RPL32 RPL15 CNTNAP2

Column: SCT3-8-112-s011.docx-0-Primer
Caption: was normalized to the 18S rRNA. Primer sequences are listed in Supporting Information Table **S4**  Supporting Information Table S4. qRT‐PCR primers and antibodies  Click here for additional data file
Genes (10): RIGI FOXA2 NEUROD1 NR4A2 IFIT1 IFNB1 EIF2AK2 TH LMX1A OAS1

Column: SCT3-8-112-s009.xlsx-Nuclear_A-SA_High-Unnamed_1
Caption: (ratio ≥ 1.4), respectively), in either nuclear or cytoplasmic protein fractions (Supporting Information Table **S2**)  Supporting Information Table S2. Four lists of proteins belonging to cytoplasmic A‐WThigh, cytoplasmic A‐SAhigh, nuclear A‐WThigh, or nuclear A‐SAhigh  Click here for additional data file
Genes (57): KRT8 HSP90AB1 MYO1B ERH RPL14 TPM1 SFSWAP MYO5A LIN28A PRDX1 MYL6B CAPZA1 MYO6 TPM3 RPS14 MYH14 ADPRHL1 MYH9 CAPZB TPM4 MYH10 PCBP1 HNRNPM RPL4 HNRNPK VDAC2 PAWR CGN LRRFIP2 FLNA SBF1 SRSF7 RPL18 SPTAN1 DDX5 ALPL THY1 MYL6 DNAJC2 MYO5C RPL8 MYL4 RPL17 TMOD3 DDX17 RAN CSRP2 VIM DBN1 CFL1 SPTBN1 HNRNPU PLEKHS1 TPM2 RCC2 CORO1C FLII

Column: SCT3-8-112-s009.xlsx-Nuclear_A-WT_High-Unnamed_1
Genes (35): RPL7 HRNR RPL29 KRT1 KRT9 MPRIP CALML5 CSTA KRT14 ALB CASP14 TPI1 FLG2 KRT5 KRT80 DSC1 SBSN KRT10 KRT16 TGM3 DSP FLG DSG1 KCNIP3 CDSN KRT2 KRT6C RPL15 KRT77 DCD TADA2B KRT17 KRT78 CNTNAP2 HMGA1

Column: SCT3-8-112-s009.xlsx-Cytoplasmic_A-SA_High-Unnamed_1
Genes (48): SLC25A13 FXR1 KRT78 GCN1 TCF3 TXN DSC1 SSBP1 TOP1 TADA2B KRT2 FLG2 RAB34 AZGP1 GRN DCD RPS27 LGALS7 TCF12 DSG1 RPL23 KRT77 KRT1 SBSN RPL15 CSTA CASP14 KRT10 MAP4 UBE2O DDX21 KRT80 PRKDC DSP HSPB1 EMD TGM3 RPS28 RPA3 CDSN TCF4 KRT8 BLMH HAL DDX17 FGFR2 CALML5 ULK2

Column: SCT3-8-112-s009.xlsx-Cytoplasmic_A-WT_High-Unnamed_1
Genes (48): KRT9 HMGA1 RPL24 HNRNPK EEF1D HRNR RPL4 KRT17 SLC25A6 KRT6C EIF4B KRT6A SEC61A1 RPL35 HSP90AB1 RPS3 PFN1 RPL36 TPM3 LUC7L2 ALDOA KRT14 MYH9 YWHAQ RPS21 RPL7 JUP RPL30 YWHAZ RPSA HSPD1 RPS11 RPL6 HUWE1 RPL10A EEF2 HNRNPU SLC16A1 MYL6 RPL23A KRT16 RPS2 RPL5 ATP5F1A RPS16 RPL7A RPS24 MARCKSL1
